Paper: PMC6240374
Source: Rummagene, which extracts columns of genes from supplementary tables. Genes are given as human symbols even where the study used another organism, and not in the table's order.

Column: v1.xml-Table_2-Gene_symbol
Genes (5): ARSB, SLC31A2, MLLT3, CDK5R2, TLR4

Column: v1.xml-Table_3-Genesymbol
Genes (27): FADS2, RPL31, SRP14, ARSB, GSR, RPS17, MRPS33, MRPL35, LSM3, TMEM126A, NDUFB3, NSA2, MRPS18C, NDUFA1, RPL26L1, LSM7, LSM1, COQ5, RPL26, UQCRH, NDUFS4, ACSM3, COX6C, ACOT13, ZCCHC17, NDUFA6, RPL34
